Gene lists read by software from the paper's tables and supplementary files (Rummagene). Names were converted to human gene symbols, whatever the organism studied; row order is not kept.

Genes (465): A1BG, A2M, ABCC12, ABCE1, ABR, ACOT13, ACSL4, ACTA1, ACTA2, ACTN1, ACTR3, ADAMTSL4, ADH1C, AGO1, AGT, AHNAK, AHSG, AKAP8, AKR1C3, AKR7A2, AKT3, ALB, ALDH1A2, ALDH3A1, ALDH6A1, ALDOA, ALDOC, ANKRD18B, ANTXR1, ANXA2, ANXA6, ANXA7, AP2A1, AP2A2, AP2B1, APCS, APMAP, APOA1, APOA4, APOC3, APOD, ARL6IP5, ARPC2, ARPC5, ASB17, ASCC1, ATP1A3, ATP5F1A, ATP5F1B, ATP5MK, ATP6V0D1, AZGP1, AZU1, B2M, BABAM1, BANF1, BAX, BCR, BDH2, BTF3L4, BTNL9, C1orf198, C2, C3, C4A, C4B, CA1, CA4, CACYBP, CALCR, CALD1, CALR, CALU, CAMP, CAPNS1, CAPS, CAPZA1, CASP14, CBR1, CC2D1A, CD5L, CD93, CD99, CDA, CDH2, CEACAM8, CEP250, CFB, CFH, CFHR5, CFI, CFL1, CFL2, CHCHD1, CIRBP, CLIC4, CLU, CNPY2, COL10A1, COL1A1, COL1A2, COL5A1, COL6A1, COL6A3, COL8A1, COL8A2, COX6B1, CP, CPB2, CPN2, CRP, CST1, CST3, CSTB, CSTF2T, CTCF, CTNNA1, CTPS1, CTSD, CXCL8, CYC1, CYP4F22, CYTH2, DBN1, DCD, DCN, DDAH1, DDX55, DEFA3, DEFA4, DEFA5, DEFB116, DERA, DHCR7, DHRS7, DHX15, DPT, DYNC1LI2, ECI1, EEF1B2, EEF2, EFEMP1, EIF3L, ELANE, ENO1, EPB41L2, ERC1, ERH, ESD, ESYT2, EVA1B, EXOC1, EYA3, EZR, F2, FABP1, FABP4, FAS, FBL, FBLN1, FBLN5, FBN2, FCGR3B, FERMT2, FGA, FGB, FGG, FILIP1L, FKBP10, FKBP9, FMO5, FMOD, FN1, FSTL1, FTCD, FTL, FTO, FUBP1, FUS, G3BP1, GANAB, GAPDH, GC, GCA, GDI2, GFAP, GFPT1, GLYATL2, GNA11, GNA14, GOT2, GPX8, GREM1, GRN, GSN, GSTO1, GSTP1, GUK1, H1-0, H1-4, H1-5, H2AX, H2BC15, H3C1, H6PD, HAMP, HBA1, HBB, HCFC1, HEATR5A, HGF, HIBADH, HLA-A, HLA-G, HMGN1, HMHB1, HNRNPA1L2, HNRNPC, HNRNPU, HP, HSD17B12, HSP90B1, HSPA4, HSPA5, HSPA8, HYOU1, ICAM1, IFI27L1, IGF1, IGFBP5, IGK, IL25, IQGAP1, ITGA5, ITGAM, ITGAV, ITGB1, ITIH2, ITIH3, ITIH4, JCHAIN, JMJD7, JUNB, KANK2, KAT8, KPNA4, KRT1, KRT10, KRT14, KRT17, KRT79, LAD1, LANCL1, LAP3, LCN2, LDHA, LEMD3, LGALS1, LGALS7, LIMA1, LOXL1, LRG1, LRPAP1, LRPPRC, LRRFIP1, LSM3, LTBP1, LTF, LYZ, MACF1, MACROH2A1, MAGOHB, MAP4, MAPK1, MB, MBP, MCAM, MCEMP1, MFAP4, MIF, MLH3, MME, MMP19, MMP23B, MMP8, MMP9, MOB4, MORC2, MPST, MRC1, MRPL34, MSN, MTAP, MXRA5, MYH9, MYLK, MZB1, NCCRP1, NCF1, NDUFA13, NECTIN1, NMT2, NUFIP2, NUP107, ODF2L, ORM1, OSBPL5, OSGEP, P3H1, P3H3, P4HA2, P4HA3, P4HB, PABPC1, PADI4, PCM1, PDIA3, PDXK, PENK, PF4, PF4V1, PGLS, PGLYRP1, PGM3, PGRMC1, PHLDB1, PHLDB2, PIP4K2A, PKM, PLAT, PLOD2, PLS3, POLR2J, POSTN, PPBP, PPIA, PPID, PPY, PRDX1, PRDX2, PRDX3, PRDX5, PRDX6, PRKAR1A, PRKAR2A, PROS1, PRTN3, PSME1, PSME2, PTGES3, PTGIS, PURB, PXDN, RAB3D, RABGAP1, RAI14, RANBP1, RBP4, RCN1, RCN3, RETN, RFLNB, RPL13, RPL17, RPL23, RPL24, RPL26, RPL30, RPL6, RPL7, RPL9, RPS13, RPS16, RPS19BP1, RPS23, RPS3A, RPS5, RPSA, RTRAF, S100A6, S100A7, S100A8, S100A9, SARS1, SDF4, SEC13, SEC23A, SELENBP1, SERPINA1, SERPINA3, SERPINB1, SERPINB3, SERPINB6, SERPINB8, SERPINC1, SERPINF1, SFRP1, SFTPA1, SFTPA2, SFTPB, SFXN3, SHBG, SIGMAR1, SLC12A9, SLC25A1, SLC25A24, SLC25A5, SLC35E2B, SMC4, SNAPC3, SNRPG, SOD1, SOD2, SPARC, SRRM2, SRSF4, STAG2, STAT5B, STIP1, STMN1, STRIP1, SUCLG1, SYNE1, TADA2A, TAGLN, TBK1, TF, TGFBI, THSD4, TIMP3, TKT, TLN1, TMSB4X, TNC, TNF, TOP1MT, TPI1, TPM1, TPM2, TPM3, TPM4, TRAM1, TRIM28, TRIOBP, TRMT112, TSFM, TTC9, TTR, TUBB, TWNK, TXNDC17, UBXN1, UCHL1, USP31, USP5, USP9X, VCL, VCP, VDAC2, VIM, VNN2, VPS52, VTN, WASF2, YWHAE
Column: 41598_2023_29054_MOESM1_ESM.xlsx-Sheet1-Unnamed_1
Caption: Up to date, 29 MS-based proteomics studies were performed on SSc**1**  Supplementary Information 1

Genes (8): CACYBP, CFH, COX6B1, KRT14, KRT17, PPID, TMSB4X, YWHAE
Column: 41598_2023_29054_MOESM6_ESM.xlsx-A-KEGG_2021_Human-Unnamed_6
Caption: Cellular Component 2021 and PANTHER biological processes analyses results are shown in Additional file **6**  Supplementary Information 6

Genes (9): COX6B1, KRT14, KRT17, MZB1, RCN1, S100A8, SDF4, TMSB4X, YWHAE
Column: 41598_2023_29054_MOESM6_ESM.xlsx-B-GO_Cellular_Component_2021-Genes
Caption: Cellular Component 2021 and PANTHER biological processes analyses results are shown in Additional file **6**  Supplementary Information 6

Paper: PMC9894849
